Paper: PMC10976695
Gene lists read by software from the paper's tables and supplementary files (Rummagene). Names were converted to human gene symbols, whatever the organism studied; row order is not kept.

Column: 13000_2024_1478_MOESM1_ESM.docx-0-Gene
Genes (17): FAT1, SMAD2, MAP3K4, SOX17, SMAD3, ARID1B, ERCC3, PTPN11, RASA1, SLX4, TFE3, GATA2, SHQ1, TBX3, PTPRT, GNAS, FLT4
